Paper: PMC11703398
Gene lists read by software from the paper's tables and supplementary files (Rummagene). Names were converted to human gene symbols, whatever the organism studied; row order is not kept.

Column: bmed-14-04-015.nxml-Table_3-Gene_symboL
Genes (26): NAT1, MLPH, GATA3, SOX6, FABP7, AR, ERBB4, TBC1D9, AGR3, FOXA1, SLC16A6, SPDEF, SLC44A4, EN1, ESR1, FOXC1, XBP1, PRR15, INPP4B, AGR2, GREB1, SYTL2, CXXC5, BCL11A, SIDT1, BLACAT1

Column: bmed-14-04-015.nxml-Table_5-Name
Genes (7): AGR2, GATA3, AR, FOXA1, ESR1, XBP1, GREB1
